Source: Rummagene, which extracts columns of genes from supplementary tables. Genes are given as human symbols even where the study used another organism, and not in the table's order.

Genes (6): NFYC, TENM4, TRPM3, MCM7, PTK2, PDE4D
Column: gks175.pdf-2-Host_gene; gks175.nxml--Taxonomy_conservation
Caption: are conserved in Chordata, 1 is even conserved in Drosophila and 6 are mammal-specific (**Table 1**)  Basic information of T-ALL-related miRNAs and their aberrant expression in T-ALLIntergenicLOC399959C21orf34PTK2TRPM3NFYCLOC728196PDE4DODZ4MCM7

Genes (47): ERG, JAK2, HOXA9, CDK6, FLT3, HOXA11, HOXA7, NF1, RUNX1, BCL2L11, MLLT1, ATG7, ATG5, MYB, CDKN1A, JAK1, LMO1, CD47, NOTCH1, MYC, NFATC1, PRDM2, MCL1, KMT2A, CDKN2B, CDKN1B, TCF3, HOXA10, RB1, TP53, LMO2, NFATC4, CCND3, NRAS, FBXW7, OLIG2, DOCK5, BECN1, TCF12, TAL1, CYLD, PTEN, RAG1, ABL1, NFAT5, NCAM1, MLLT10
Column: supp_gks175_nar-00081-x-2012-File009.xls-Table_S1-Table_S1_T-ALLGenes_targeted_by_T-ALLmiRNAs
Caption: Supplementary Data

Genes (24): BCL2L11, NFAT5, ABL1, KMT2A, MLLT10, LMO2, CYLD, RAG1, HOXA7, FBXW7, RB1, HOXA10, DOCK5, CDK6, RUNX1, HOXA9, CDKN1B, JAK1, CDKN1A, NOTCH1, NCAM1, HOXA11, MCL1, PTEN
Column: supp_gks175_nar-00081-x-2012-File009.xls-Table_S2-Table_S2_FFLs_among_T-ALLGenes_T-ALLmiRNAs_and_TFs
Caption: Supplementary Data

Genes (33): GATA2, SRF, NEUROG2, STAT3, HMX3, RUNX1, GATA3, RELA, STAT5B, NFKB2, PAX4, STAT5A, NKX6-1, FOXF2, E2F1, GATA1, FOXQ1, POU2F1, MAX, CUX1, LHX3, POU3F2, FOXO4, ARID5B, CREB1, RFX1, MYEF2, MEF2A, REL, MYC, NFKB1, EGR4, SREBF1
Column: supp_gks175_nar-00081-x-2012-File009.xls-Table_S2-Unnamed_2
Caption: Supplementary Data

Paper: PMC3384304
